Paper: PMC4301580
Source: Rummagene, which extracts columns of genes from supplementary tables. Genes are given as human symbols even where the study used another organism, and not in the table's order.

Column: v1.xml-Table_2-Genes
Genes (12): AR FAM135B FLT4 JAK3 KDM6A NOTCH1 NOTCH2 RELN RNF213 RYR2 TP53 TSC2

Column: v1.xml-Table_3-Genes
Genes (9): ALK ARID1A ATM KMT2C KRAS PIK3CA SETD2 STK11 TP53
